Source: Rummagene, which extracts columns of genes from supplementary tables. Genes are given as human symbols even where the study used another organism, and not in the table's order.

Genes (6): ATP5PF, F2, F3, F5, F7, F8
Column: 13567_2023_Article_1192.pdf-0-Unnamed_0

Paper: PMC10347864
